Paper: PMC8898985 (part 2 of 12)
Source: Rummagene, which extracts columns of genes from supplementary tables. Genes are given as human symbols even where the study used another organism, and not in the table's order.

Column: NIHMS1734801-supplement-1734801_Supp_table.xlsx-5B-Astro2
Caption: at WiCell confirmed normal karyotype of all donor lines. Donor meta-data are included in **Supplementary Table 1A**
Genes (137): ABHD3 ACOT11 ACSBG1 ACSS1 ADHFE1 ADORA2B ALDH1L1 ALDOC ALPK1 AOX1 APOE AQP4 AQP9 ATP13A4 ATP1A2 ATP1A4 BATF BCAN BCO2 BMPR1B BTBD17 CBR3 CCDC190 CD38 CHRDL1 CIDEB CLDN10 CST3 CTH DBX2 DIO2 DMP1 ENTPD2 EPHX2 ETV4 EVA1A F3 FAM107A FAM20A FAM227B FGFR3 FKBP10 FXYD1 FZD2 GJA1 GJB6 GLDC GLI1 GLI3 GPR37L1 GRIN2C GSTM1 HSD11B1 HTRA1 IL18 KCNG4 KCNJ16 LCAT LGI4 MAMDC2 MERTK MFGE8 MLC1 MROH9 MSMB MSMP MYOM3 NAPRT NAT1 NAT8 NHERF1 NKAIN4 NRARP NTMT2 NTSR2 NWD1 OAF OPLAH OTOP2 PAPSS2 PDLIM4 PHKG1 PLA2G7 PLPP3 PM20D1 PON2 PPP1R3C PPP1R3G PRRX2 PTPRH PXMP2 RANBP3L RETSAT RFTN2 RGCC RLBP1 RNASE1 S100A1 S1PR1 SCARA3 SCN4A SCTR SDC4 SLC13A5 SLC14A1 SLC15A2 SLC1A2 SLC1A3 SLC25A18 SLC25A21 SLC38A3 SLC39A12 SLC4A4 SLC7A10 SLC7A2 SLCO1C1 SOX21 SPATA3 SPATC1 SYPL2 THBS4 TIMP4 TLCD1 TLR1 TLR3 TLR6 TMEM100 TMEM52 TMPRSS13 TRIL TRIM31 TTC23 TTPA UCP3 VAX2 VCAM1 WNT7A

Column: NIHMS1734801-supplement-1734801_Supp_table.xlsx-5B-CA1Pyr1
Caption: at WiCell confirmed normal karyotype of all donor lines. Donor meta-data are included in **Supplementary Table 1A**
Genes (142): ACKR2 ADCY9 ADRA1D ADRA2C ALOX12B ANKRD33B ANKRD63 ATP2B1 B3GNT8 BAIAP2 BAIAP2L1 BCL11B C2CD4B CALHM2 CHRD CHRM1 CHST9 CLCNKA CNKSR2 COQ8A CPNE6 CRYM DAZL DCN DDN DGKG DKK3 DOC2B DOCK4 DRD5 DYRK3 EGFL6 ENTREP2 EPHA6 EVC2 FAM131A FEZF2 FGF16 FIBCD1 GABRA5 GALM GLT8D2 GPR161 GPR25 GPR63 GREM1 GRIA1 GRIN2A HEBP1 HPCA HTR4 HVCN1 ICAM5 INHBB IQGAP2 ITGA4 ITGA8 ITGBL1 ITPKA JPH1 JSRP1 KCNG2 KLK7 KLK8 KRT79 LCT LEFTY1 LMO1 LMO7 LPL MAGEB16 MAL2 MAS1 MATN2 MDGA1 MICAL2 MMD MPPED1 MST1R MYO5B NDST3 NELL2 NEUROD1 NEUROD2 NEUROD6 NPR3 NR3C2 NR4A3 OLFML2B PKP2 PLPPR4 PODN POPDC1 PPP3CA PRKCG PSRC1 PTK2B RAB40B RAPGEFL1 RASGRP1 RASL10A RAVER2 RGS14 RIN1 ROR1 RPRML RTN4RL1 RUNX2 RYR3 SEMA3E SERTM1 SHISA6 SIPA1L3 SLAMF9 SLC17A7 SLC26A4 SLC2A9 SLC9A2 SLC9A4 SLIT3 SOWAHA SPACA4 SPINK8 SSTR3 SSTR4 ST6GALNAC5 STUM TACR2 TANC1 TBATA TGM3 THPO THSD4 TNFRSF25 VEGFD WASF1 WFS1 WIPF3 WNT11 WNT2 ZBTB18 ZDHHC23

Column: NIHMS1734801-supplement-1734801_Supp_table.xlsx-5B-CA1Pyr2
Caption: at WiCell confirmed normal karyotype of all donor lines. Donor meta-data are included in **Supplementary Table 1A**
Genes (141): ABRACL ACTG2 ACTR3B ADRA1D ALOX12B ANKRD33B ANKRD63 ARL15 ASB18 B3GNT8 BHLHA9 BHLHE22 C2CD4B CALHM2 CHN1 CHRD CHRM1 CHST9 CLCNKA COQ8A CPNE6 CPNE8 CREB3L3 CRYM DCN DDN DEPDC7 DGKG DIAPH3 DIO3 DKK3 DOCK4 DRD5 EGR3 EPHA6 EPHA7 EVC2 FAM131A FGF16 FHL2 FIBCD1 GABRA5 GALNT9 GLT8D2 GPR161 GPR22 GPR63 GREM1 GRHL1 GRP HPCA HTR1A HTR4 ICAM4 ICAM5 IGFBP6 INHBB IQGAP2 ITGA8 ITGBL1 ITPKA KCNE3 KLHL34 KLK7 KLK8 KRT79 LCT LEFTY1 LEFTY2 LMO1 LMO7 LPL MAS1 MATN2 MPPED1 MYO5B NDST4 NEUROD1 NEUROD2 NEUROD6 NLRP6 NPR3 NPTXR NR3C2 OCA2 OCIAD2 OLFML2B PCDHGC5 PGAM2 PKP2 PLK2 POPDC1 POPDC3 PPP3CA PRKCG PSRC1 PTK2B PTPRCAP RAB38 RAMP1 RASGRP1 RASL10A RASL11B RAVER2 RGS14 RIN1 ROR1 RPRML RTN4RL2 SCHIP1 SEMA3E SERTM1 SHISA6 SLAMF9 SLC24A4 SLC26A4 SLC2A9 SLC9A2 SLC9A4 SLIT3 SPINK8 SPMAP2L SSTR3 SSTR4 ST6GALNAC5 STAC STUM TACR2 TBATA THPO THSD4 TMEM74 TNFRSF25 TRPC4 VEGFD WASF1 WFS1 WIPF3 WNT11 WNT2 ZBTB18

Column: NIHMS1734801-supplement-1734801_Supp_table.xlsx-5B-CA1PyrInt
Caption: at WiCell confirmed normal karyotype of all donor lines. Donor meta-data are included in **Supplementary Table 1A**
Genes (139): ACKR2 ACOX2 ADCY9 ADORA2B ADTRP AIPL1 ANKRD63 ANKRD7 AOX1 APOH ATP2B1 ATP2C2 B3GNT8 BST1 CACNG8 CALHM2 CHMP4C CHRD CHRM1 CHRNA1 CHST9 CIMAP1C CLCNKA CPNE6 CTRB1 DAZL DDIAS DDN DHRS9 DKK3 DOCK4 DPEP1 DRD5 EGFL6 EPHA6 ERICH5 EVC2 FAM89A FIBCD1 GABRA5 GCM1 GFRAL GLB1L3 GPR143 GPR161 GPR63 GPX2 GREM1 GRHL2 GRIN2A GYS2 HPN HTR4 ICAM5 IL11 IL33R INHBB IQGAP2 IRF6 ITGBL1 ITPKA KBTBD12 KIRREL2 KLHL3 KLK7 KLK8 KRT23 LCT LEFTY1 LMO7 LPL LSMEM1 MAGEB16 MATN2 MROH8 MST1R MYO5B NEUROD2 NEUROD6 NPHS1 NPTXR PAPLN PAPSS2 PCDHGA6 PDE6A PIRT PKP2 POU2AF1 PTCH2 PTK2B PTPRCAP RASGRP1 RAVER2 RERGL RFX8 RIN1 ROR1 S100PBP SERTM1 SHISA6 SLC24A4 SLC26A4 SLC2A9 SLC36A3 SLC9A2 SLC9A4 SLIT3 SSTR4 STUM SULT1E1 SYNGAP1 TACR2 TBATA TBX19 TERB1 TEX44 THBS4 TKTL1 TM4SF20 TMEM139 TNFRSF25 TOPAZ1 TRABD2B TRPC5OS TRPV6 TSSK4 TTPA UCP3 VAX2 VEGFD VPREB3 WFS1 WIPF3 WNT2 ZBTB18 ZBTB42 ZDHHC23 ZP1 ZSCAN25

Column: NIHMS1734801-supplement-1734801_Supp_table.xlsx-5B-CA2Pyr2
Caption: at WiCell confirmed normal karyotype of all donor lines. Donor meta-data are included in **Supplementary Table 1A**
Genes (141): ACOT4 ACP7 ACTR3B ADAMTS13 ADGRG3 ADRA1D AGR2 AIRE AK5 AKNAD1 ANKRD33B ANKRD63 B3GNT8 BATF3 BHLHA9 BHLHE22 CCL28 CHRD CHRM1 CLCNKA CNGA4 CNIH3 COQ8A CPNE6 CPNE8 CRYM CYP4B1 DCN DDN DOCK4 DOK6 ECHDC2 EGR3 EPHA6 ETV1 FAM131A FANCD2OS FBLN1 FEZF2 FGF16 FGF5 FIBCD1 GABRA5 GALNT9 GJD3 GK2 GLT8D2 GPR161 GPR22 GREM1 GRP GXYLT2 HES7 HPCA HTR4 HVCN1 ICAM5 IQGAP2 ITGA2 ITGA4 ITGA8 ITGBL1 ITPKA JSRP1 KCNE3 KCNG1 KCNG2 KCNK12 KLHL3 KLHL34 KLK8 KRT79 LPL LRG1 MAS1 MATN2 MC4R MCIDAS MET MPPED1 NDST4 NEUROD2 NEUROD6 NPAS2 NPR3 NR3C2 OCIAD2 OLFML2B OSR1 OTOGL OVOL2 PAH PCDHGB1 PCDHGC5 PGAM2 PODN POPDC1 PRKCG PRSS41 PTGS2 PTK2B PTPRCAP RAB26 RAB38 RAMP1 RAPGEF5 RASL10A RASL11B RGS14 RIN1 RNF148 ROR1 RPRML RSPO2 RSPO3 RTN4RL2 SCHIP1 SLA SLAMF9 SLC24A4 SLC26A4 SLC9A2 SLC9A4 SLIT3 SPINK8 SPMAP2L SSTR4 ST6GALNAC5 STARD5 STPG1 STUM SYT17 TANC1 TBATA THPO TNFRSF25 TRPC4 VEGFD VRK2 WASF1 WIPF3

Column: NIHMS1734801-supplement-1734801_Supp_table.xlsx-5B-Choroid
Caption: at WiCell confirmed normal karyotype of all donor lines. Donor meta-data are included in **Supplementary Table 1A**
Genes (142): A2M AASS ABCA4 ACSBG1 ACSS3 ADAM30 ALPK1 ALPK3 ANGPTL4 ANKEF1 ANTXR2 AP1S3 AQP1 AQP9 ASPG BMP6 BMX C1QTNF5 CALML4 CCDC73 CGNL1 CLDN1 CLDN10 CLDN2 CLDN22 CLDN3 CLIC3 CLIC6 COL8A1 COL8A2 COPZ2 CRB2 CRHR2 CTF1 CTH DNAH11 DRC7 ECHDC3 EFS EMP2 ENPP2 EPN3 ESRP1 F11R F5 FER1L5 FGF5 FHIP1A FOLR1 FXYD1 FZD7 GLIS3 GPX8 GSTM2 GTSF1L IGF2 IGFBP2 IGSF5 ISLR KCNE2 KCNJ13 KIRREL2 KL KRT18 KRT8 LBP LEPR LTC4S MAOB MDFIC MRGPRF MSX1 NPHS1 NTN4 OCA2 ODAD2 OSGIN1 PARP3 PCDHGB7 PCOLCE PCOLCE2 PDE6C PDK4 PLA2G5 PLBD1 PLEK2 PON3 POSTN PPP1R3B PRR32 RAB38 RAD51B RBM47 RD3 RDH5 RNASE1 RUNX3 SCARA5 SEMA3B SGMS2 SLC13A4 SLC16A12 SLC16A8 SLC28A3 SLC2A12 SLC39A12 SLC43A1 SLC4A2 SLC4A5 SLC7A10 SLCO1C1 SMIM22 SOD3 SORBS3 SOSTDC1 SP6 SPATC1 SPDL1 SPTLC3 STEAP1 STON1 TAT TBC1D2 TCEA3 TMEM184A TMEM37 TMEM72 TMEM82 TMIGD1 TMPRSS11A TNS4 TOR3A TRPM3 TRPV4 TTR TUBA1C UNC13D UPK2 UPP1 VAMP8 WDR86 WFDC2

Column: NIHMS1734801-supplement-1734801_Supp_table.xlsx-5B-ClauPyr
Caption: at WiCell confirmed normal karyotype of all donor lines. Donor meta-data are included in **Supplementary Table 1A**
Genes (137): ACAP1 ADAMTS3 ADRA2C ALG8 ANKRD34C BCL7C BCO1 BOK CCHCR1 CCNO CENPK CES5A CETN1 CFAP206 CLDN23 CNTNAP3 COCH COL11A1 COL24A1 CPB1 CRACR2A CTF1 CWH43 CXCL13 CYP11A1 CYP26C1 DCAF12L2 DMC1 DNA2 DND1 DTL EGR3 ELOVL2 EPO EPOR EXTL1 FANCD2 FANCF FANCI FAP FBXL8 FERMT1 FHDC1 FOXM1 FRZB FSTL3 GADL1 GEN1 GNB4 GPR21 GPR52 GSG1L GTF2A1L HELT HES3 HHIPL2 HS3ST2 IGFBP6 IGSF21 IHH IL17RB IL1RAPL2 INSL3 KCNS1 KCNV1 LGI4 LMOD3 LTK LXN LYPD6B LZTS1 MAEL MAPK12 MAS1 MCTP2 MEDAG MMP19 MOCOS MROH7 MYLK4 MYOCD MYOD1 NAPSA NCKAP1L NEU2 NMB NPBWR1 NPC1L1 NR4A2 OTOG P2RX6 PATE2 PPP1R1A PPP1R3G PRSS16 PTGER1 PWWP2B RAB32 RARRES1 RASGEF1C RTN4RL2 RXFP1 SACK1H SCN1B SEBOX SEMA3B SEMA5B SERPINB9 SLA2 SMOC2 SOX5 SPINK13 SPMAP2 SSTR2 STBD1 STK32C SULT2B1 SYCE1L SYNPR TBC1D2 TBR1 TEX26 TFAP2D TLE6 TMEM132D TMEM163 TMEM200B TPH1 TREM2 TRHDE TRIM21 TSKS TSPAN11 TSPAN9 TUBA8 TWIST1 WDR76

Column: NIHMS1734801-supplement-1734801_Supp_table.xlsx-5B-Committed_oligodendrocyte_precursors
Caption: at WiCell confirmed normal karyotype of all donor lines. Donor meta-data are included in **Supplementary Table 1A**
Genes (124): ABTB2 AFAP1L2 ARHGAP31 BCAN BCAS1 BEX3 BFSP2 BMP4 BRCA1 CALCRL CARMIL3 CD9 CHST3 CHST5 COL11A2 COL9A1 COL9A3 DCT DUSP9 E2F8 EFS ENPP6 EPB41L2 EPCAM FAM89A FYN GAREM2 GJC3 GPR146 GPR17 GRK2 GRK3 HAS2 HGF HIKESHI HOXA7 HOXB8 HOXB9 INPPL1 INTS6L ITGB7 ITPR2 KANK1 KCNE4 KLHL5 KMT5B KMT5C KNL1 KRT28 LHFPL2 LIMA1 LIMS2 LRAT MATN1 MATN4 MFSD2A MIA2 MIGA1 MMP2 MPZL1 MRPL58 MYCL NAXD NDUFAF8 NEU4 NKX2-2 NRM OLIG2 PAK4 PCDHGC3 PLD1 PLEKHF1 PLXNB3 PMEL PPFIBP1 PRKCQ PRUNE1 PXDC1 PYCR1 RASSF10 RBPJL RCN3 REP15 RHBDL2 RINL RNF43 S100A1 S100A13 S100A3 S100B SAPCD1 SCRG1 SELENOF SELENOH SELENOI SELENON SELENOO SELENOS SELENOT SELENOW SEMA3D SH3BP4 SHC4 SIRT2 SLC44A1 SNX22 SOX10 SOX21 SOX6 SOX8 SPOUT1 SRPK3 STARD13 SUSD5 TEPSIN TIMP4 TMEM108 TMEM255B TNR TNS3 TRAF4 TWNK UST VCAN

Column: NIHMS1734801-supplement-1734801_Supp_table.xlsx-5B-Dopaminergic_Adult_Substantia_nigra
Caption: at WiCell confirmed normal karyotype of all donor lines. Donor meta-data are included in **Supplementary Table 1A**
Genes (140): A2ML1 ACOXL ADRB3 AKNAD1 ALDH1A1 AMH ANKRD34B ANXA1 APBA1 APOH ASL ASPSCR1 ATP2A3 BNC2 CAST CCDC171 CD2 CDH8 CHRM5 CHRNA3 CHRNA4 CHRNA5 CHRNA6 CHRNB3 CNPY1 COL11A1 COL25A1 COLGALT2 CPLX1 CRHR1 CUBN DDC DEPDC7 DLK1 DRD2 ELOVL3 EN1 ETV5 F2R FAM167A FAM184A FCHSD1 FGF13 FGF20 FGL2 FOXA1 FSD2 GADL1 GCH1 GDF5 GFRA1 GHSR GLDN GPHA2 GPX2 GREB1 GRIP2 GSG1L GTSF1 GUCY2C IL13RA1 INHBB IQCJ ITGAE JHY KANK4 KCND3 KCNJ6 KCNN3 KCNS3 KLHDC8A KLHL1 KRT1 KYNU L3MBTL4 LAMA5 LDOC1 LIX1 LMX1A LRRC3B LRRD1 MAB21L3 MIMS2 MRAP NOSTRIN NQO2 NTF3 NTSR1 NUDT12 NWD2 OTOR P2RX2 PAPPA PITX3 POLD4 PRIMA1 PRSS8 RAPSN RET ROPN1 RREB1 RUVBL2 SERPINE2 SGCD SLC10A4 SLC16A3 SLC18A2 SLC39A4 SLC68A1 SLC6A3 SLCO2A1 SNCG SPMAP2 SPX SRPX2 ST8SIA6 STEAP4 SV2C SYT17 TDRD1 TDRD5 TERB1 TH TIGAR TLL1 TMEM207 TMEM268 TNS4 TRPC6 TSTD1 TWIST1 TYRP1 UBL7 VAT1 VCPKMT VILL VWCE WNT10B XIRP2 ZAR1

Column: NIHMS1734801-supplement-1734801_Supp_table.xlsx-5B-Dopaminergic_Adult_Ventral_tegmental_area1
Caption: at WiCell confirmed normal karyotype of all donor lines. Donor meta-data are included in **Supplementary Table 1A**
Genes (135): AASS ABHD15 ADRB3 ANKRD34B ANO2 APBA1 ASCL4 ASL ASPSCR1 ATP2A3 BNC2 CAST CCDC110 CD2 CHRNA3 CHRNA4 CHRNA5 CHRNA6 CHRNB3 CNDP1 CNPY1 COLGALT2 CORO1A CPLX4 CRHR1 CUBN CYP26B1 DAPK3 DDC DEPDC7 DLK1 DRD2 ELOVL3 EN1 EN2 ERICH4 ETV5 F11 F2R FAM114A1 FAM167A FAM184A FGF13 FGF20 FGL2 FOXA1 FOXA2 GCH1 GDF5 GDF6 GHSR GK2 GPHA2 GPX2 GRIP2 GTF2A1L GUCY2C HAAO HPN HSD17B2 IL13RA1 ILDR1 INHBB ITGAE KANK4 KCND3 KCNN3 KCNS3 KLHL1 KRT1 LIX1 MARVELD3 MAZ MBOAT1 MIMS2 MRAP MYZAP NAA11 NDNF NPBWR1 NPW NTF3 NTSR1 NWD2 OGG1 OTOR PAPPA PITX3 PLEKHA7 POLD4 PRIMA1 PTPRU RERG RET ROPN1 RREB1 RUVBL2 SDC2 SGCD SLC10A4 SLC16A3 SLC16A9 SLC18A2 SLC39A4 SLC6A3 SLCO2A1 SNCG SPATA32 SPDEF SPMAP2 SRPX2 ST8SIA6 STYK1 SUGCT SV2C SYT17 TACR3 TGM6 TH TLL1 TMEM207 TMEM268 TRPC6 TWIST2 UBL7 UPRT VAT1 VILL VIT VPREB3 VWA7 VWC2L VWCE WNT10B ZAR1

Column: NIHMS1734801-supplement-1734801_Supp_table.xlsx-5B-Dopaminergic_Adult_Ventral_tegmental_area2
Caption: at WiCell confirmed normal karyotype of all donor lines. Donor meta-data are included in **Supplementary Table 1A**
Genes (140): AADAT AANAT ACOXL ADRB3 ALDH1A1 ANGPT4 ANGPTL1 ANGPTL3 ANGPTL7 ANKRD34B ANO7 ANXA1 ARL11 ASPSCR1 B3GNT4 C1QTNF2 CALCA CASR CBLN4 CDC42EP5 CEP72 CHAD CHRNA6 CHRNB3 CMTM7 CNDP1 CNPY1 COL11A1 CORO1A CPQ CPS1 CUBN DDC DEPDC1B DLK1 DNASE1 DPEP1 DQX1 ECHDC3 ELF4 ELOVL3 EN1 ENPP3 EPHA10 FAM167A FER1L5 FGF20 FGF22 FGF5 FGL2 FHIP1A FPR2 FSBP FST GCH1 GDF3 GFRA1 GKN1 GPAT3 GPHA2 GPX2 GRIN2D GRP HES3 HSD17B1 HTRA4 IL13RA1 IL1B IRF6 ITGA11 KANK4 KCNH6 KLHL1 KLHL38 KLK6 KRT1 LAMA5 LPL LRRN4 MARVELD3 MBOAT1 MCIDAS MGMT MOV10L1 MRAP NPHS1 NTF3 NTSR1 OPRK1 OSGIN1 OTOGL OTOR P2RX2 PAPPA PITX3 PLCG2 PPEF2 RAB44 RAD51B RAG1 RET SALL4 SDC2 SEC14L5 SERPINB5 SIGLEC1 SLC10A4 SLC16A9 SLC18A2 SLC39A4 SLC6A12 SLC6A3 SLCO2A1 SLPI SNX9 SOCS1 SP7 SPMAP2 SRPX2 SV2C TACR3 TEX15 TH TINAG TLR5 TMEM116 TMEM139 TMEM150B TMEM207 TMEM268 TMEM45B TMPRSS5 TNFRSF8 TRPC6 TTC22 TWIST2 USH2A VWCE WDR27 ZAR1

Column: NIHMS1734801-supplement-1734801_Supp_table.xlsx-5B-Dopaminergic_Adult_Ventral_tegmental_area3
Caption: at WiCell confirmed normal karyotype of all donor lines. Donor meta-data are included in **Supplementary Table 1A**
Genes (128): AADAT ABCC12 AFM AMOTL1 ANKS6 ANO2 ARHGEF33 ASL ASPSCR1 ATP2C2 ATP6V1C2 B3GNT6 BNC2 CALB2 CASR CHAD CHRM5 CHRNA1 CHRNA6 CHRNB3 CNDP1 CPS1 CRYGA CTF1 CUBN CYP26B1 DAPK3 DDC DLK1 DMRTA1 DPEP1 ELOVL3 EN1 EN2 F2R FAM114A1 FAM167A FAM228A FBXL7 FGF10 FGF20 FGF23 FGL2 FHIP1A FHL3 FOXA1 FOXA2 FUT7 GCH1 GDF5 GK2 GKN1 GLT8D2 GNA14 GNGT2 GPAT3 GPHA2 GRIN2D GUCA1A GUCY2C HSD17B2 IL13RA1 IQCJ ITGAE JCHAIN JHY KLHL1 KRT1 LAT LEPR MARVELD3 MC3R MCC MRAP NEIL2 NMRK2 NPW NTF3 NTSR1 OPRK1 PARD6B PCDHGA6 PDIA5 PLPP4 PPOX PRR5 PTPN22 RASSF6 RET RFX8 RGN ROPN1 RUVBL2 SALL4 SEMA5B SLC10A4 SLC18A2 SLC2A5 SLC38A8 SLC39A4 SLC68A1 SLC6A3 SLCO2A1 SNX9 SPDEF STBD1 SYTL1 TACR3 TAP1 TERB1 TH TMEM207 TMEM268 TNFRSF8 TSSK4 TSTD1 TTC16 UBE2U UPB1 VAT1 VAV2 VPREB3 VWA5B1 VWCE WHRN ZAR1 ZFP57 ZMYND15

Column: NIHMS1734801-supplement-1734801_Supp_table.xlsx-5B-Dopaminergic_Adult_Ventral_tegmental_area4
Caption: at WiCell confirmed normal karyotype of all donor lines. Donor meta-data are included in **Supplementary Table 1A**
Genes (132): ABHD15 ACKR5 ACOXL ADRB3 ANGPT4 ANGPTL1 ANKK1 ANO2 APOH ASL ASPSCR1 ATP2C2 AVPR1A BCL2L15 BNC2 BRIP1 CALB2 CCDC38 CD2 CHAD CHRM5 CHRNA6 CHRNB3 CLGN CNDP1 CNGA4 COLGALT2 CORO1A CRHR1 CTNNA3 CTXN3 CUBN CYP19A1 DDC DEPDC7 DKK1 DLK1 DRD2 ELOVL3 EN1 EN2 EPGN ERG F2R FAM114A1 FAM217A FBXL7 FGF10 FGF20 FGL2 FST FUT4 GCH1 GFRA1 GHSR GK2 GLRA3 GNG3 GP2 GPAT3 GPX2 GPX6 GREB1 GRIP2 GUCY2C IL13RA1 IL1R2 IL1RAPL2 IL2RA ILDR1 INHBB IQCJ IQGAP3 JHY KCNK9 KLHL1 KRT1 LMX1A LRRC3B LRRD1 M1AP MAB21L3 MACC1 MAZ MGMT MOCS3 MRAP NRK NTF3 NTSR1 OGG1 OLFML3 PCGF1 PITX3 PLEKHA7 PLEKHH2 POLD4 PPOX PRR16 PRR19 PRSS35 RET ROPN1 RUVBL2 SALL4 SDC2 SEC14L5 SLAMF8 SLC10A4 SLC18A2 SLC39A4 SLC6A12 SLC6A3 SOST SPP1 TAT TERT TH TMEM207 TMEM26 TMPRSS7 TOMM6 TPO TRPC6 TSPYL2 TWIST2 UBL7 VAT1 WNT10B WNT7B ZAR1 ZFP57

Column: NIHMS1734801-supplement-1734801_Supp_table.xlsx-5B-Dopaminergic_Neuroblast
Caption: at WiCell confirmed normal karyotype of all donor lines. Donor meta-data are included in **Supplementary Table 1A**
Genes (128): ACTG2 ADAMTS7 ADAMTS9 ADGRV1 AGBL1 AGXT ALG12 AMBN ANKMY1 ARSI ATP2C2 ATP4B B3GNT5 BNC2 BPIFB3 BST1 CBLN1 CCDC63 CD72 CFB CHAF1B CLCNKB CLEC4F CNGB3 CNPY1 CXCR4 DDIAS DHX58 DISC1 DMRTA2 DOK6 DRAXIN EBF2 EBF3 EN1 EN2 ENPP3 EPB42 EPS8L3 ERICH4 FANCA FBXL7 FCGBP FHDC1 FOXA1 FOXA2 FSCN2 GCM1 GNAT1 GNMT GPC2 GPR141 HAL HEPACAM2 HS3ST3B1 HTRA4 IAPP ICOS IGF2BP1 IGFBPL1 IL20RA IL27RA IQCJ JHY KCNH4 KLHL3 KLHL35 KNCN LHX4 LMX1A LRRC25 MAB21L1 MBL2 MEX3A MMP11 MORC1 MSI1 NHLH1 NHLH2 NKX2-6 NOTUM PCDHGA10 PDE6A PDZRN3 PGLYRP2 PHF21B PITX3 PKDREJ PLA2G4D PLSCR1 POU2AF1 PROKR1 PRSS33 PRSS38 PRSS55 PSAPL1 PTGIR PTPRCAP RAB44 RIBC1 RP1L1 SEC31B SERPINA11 SH2D2A SIT1 SLC25A41 SLC30A2 SLCO5A1 SOST SOX11 SOX4 SPMAP2L SYCE1 TCF12 TMEM207 TNFRSF17 TNFRSF8 TRAF4 TRIM31 TTC24 UBALD2 UCP3 UNCX VGLL2 VPREB3 WNT1 WNT10B ZBTB37

Column: NIHMS1734801-supplement-1734801_Supp_table.xlsx-5B-Embryonic_Dopaminergic_Neuron_0
Caption: at WiCell confirmed normal karyotype of all donor lines. Donor meta-data are included in **Supplementary Table 1A**
Genes (125): ADAD2 ADCY10 ADGRG3 AGBL1 ALPK3 ANKMY1 AOAH APOBEC2 ATP12A BAZ1A BHMT2 BNC1 BNC2 BPIFB1 BTNL2 CACNA1F CCDC110 CES4A CHAF1B CNPY1 COL4A4 CPLX4 CPS1 CXCL17 DIO3 DRAXIN EBF3 EN1 EN2 EPPK1 ESRP1 FAM170A FBLIM1 FCGBP FER1L5 FGA FGF16 FOXA1 FOXA2 FOXB1 FOXN4 FUT2 GABRR1 GBGT1 GNAT2 GPC2 GPR143 GPR52 GPX5 HPN IL1RN INSM1 IRX4 KCNJ15 KIF14 KLHL35 KLK15 KRT40 LEFTY1 LMBR1L LMX1A MAB21L3 MAP7D3 MGST2 MOV10L1 MROH9 MS4A15 MYO7B MYOZ3 NOBOX NOS2 NOXA1 NT5C1B OAS3 OLIG3 OLR1 OPTC OTOR OTX2 PATL2 PCDHGB1 PFN3 PITX3 PKD1L2 POM121L2 PRDM9 PRSS22 PRSS41 RAD51B RAG1 RHBG SACK1B SAMD7 SEC31B SELE SELP SGCD SLA2 SLAMF1 SLAMF8 SLC22A13 SLC25A21 SLC38A8 SLC4A11 SLC9C1 SOST SPMIP9 SPTLC3 STAP1 SYTL3 TAT TBX15 TDRD1 TEX44 TNFRSF10B TNXB TRIM6 TRPM1 UCN3 USH2A WNT8B XIRP1 XKR9 ZAN ZBTB42

Column: NIHMS1734801-supplement-1734801_Supp_table.xlsx-5B-Embryonic_Dopaminergic_Neuron_1
Caption: at WiCell confirmed normal karyotype of all donor lines. Donor meta-data are included in **Supplementary Table 1A**
Genes (121): ADPRHL1 AGXT2 AIM2 ALPK3 ANKLE1 AOAH ARHGAP4 ASPRV1 ATP6V0D2 ATP8B3 AVPR1A BANF2 BNC2 C6 CCDC110 CCNJ CETN1 CHRNA6 CHST5 CLDN23 CNPY1 CPZ CYP11A1 DCX DDC DENND2C DNASE1 DPYSL3 DRAXIN DSC1 ELF4 EN1 EN2 ERICH4 FAM124B FAM217A FEV FGD3 FMO4 FOXA1 FOXA2 GPC2 GSDMA HCN4 HEPACAM2 HMX3 HVCN1 IGF2BP1 IL5RA IRX1 IRX4 KCNG1 KLHL1 LAT2 LMX1A MAP4K1 MAP7D3 MAPK13 MGST2 MID1 MNMIP1 NBEAL2 NCMAP NKD2 NKX6-1 NTF3 NXPH4 OTX2 PAQR3 PARP10 PARP14 PATE2 PBX1 PCDHGA10 PCDHGC3 PDZRN4 PIGW PITX3 PKHD1 PLA2G4D PLAC8 PLEKHG4 PNLDC1 PPEF2 PTPN21 PYCR1 RAD51B RBP3 S100PBP SAPCD1 SEMA3F SERPINE3 SH2D7 SIRT6 SLC3A1 SLC43A1 SP140 SPMIP8 SPSB4 ST8SIA2 STAT4 STK36 STRC STX19 STYK1 TARBP1 TES TFAP2A TFAP2D TGM1 TGM5 TMEM266 TREML2 TRIM67 TRIP13 TSPAN18 TUBB2B TWIST1 VAV2 VWCE ZBTB12

Column: NIHMS1734801-supplement-1734801_Supp_table.xlsx-5B-Embryonic_Dopaminergic_Neuron_2
Caption: at WiCell confirmed normal karyotype of all donor lines. Donor meta-data are included in **Supplementary Table 1A**
Genes (118): AADAC AADAT ACP7 ADAMTS7 ADRB3 AGER AIPL1 ALDH1A1 ANO2 ARG2 ASCL4 ATP12A ATP1A4 ATP4B ATP7B BIN2 BNC2 CCDC150 CCDC38 CHRNB3 CLDN17 CNPY1 COL5A3 CPLX4 CRB1 CRYBA2 CUBN DHX58 DMRTB1 DNMT3B DPYSL3 DRAXIN DTHD1 DUSP4 E2F7 EGFL6 EGFL8 EIF4EBP1 ELF4 EN1 EN2 FADD FAM124B FAN1 FCRL5 FEV FFAR2 FOXA1 GDF11 GMNC GPR139 GPX5 HAL HCN4 HELB HEPACAM2 HHIPL1 HNF4G HOXB9 HSPBAP1 IBSP IKZF1 IL12RB2 IL20RA IL31RA IRX4 JHY KBTBD12 KCNK5 KLHL1 LMX1A LMX1B LRAT LRRC39 MAB21L1 MEFV METTL21C MEX3A NFATC4 NHLRC3 NHS NTN1 P2RX5 PAPLN PFKFB1 PITX3 PRIMA1 PRRT4 RAD51B RBP3 RECQL4 RGS9BP RHBG ROPN1L RP1L1 SAMD10 SATL1 SERPINE3 SLC12A3 SLC16A13 SLC17A2 SLC18A1 SLCO5A1 SNAI2 SPATA9 ST8SIA2 SYTL1 TLR5 TM6SF2 TMEM207 TMEM236 TRIM67 TRIOBP TRIP13 UPP1 VASH2 VAV2 YBX2

Column: NIHMS1734801-supplement-1734801_Supp_table.xlsx-5B-Embryonic_GABAergic_Neuron_1a
Caption: at WiCell confirmed normal karyotype of all donor lines. Donor meta-data are included in **Supplementary Table 1A**
Genes (122): AADAT AGBL1 ALOXE3 ANGPTL3 ANKK1 AP5B1 ARG2 ARR3 ARSI ASB18 B3GNT5 BDKRB2 BTNL9 CARD11 CASP3 CCDC158 CCM2L CCR2 CETN1 CKMT2 CLHC1 CNGB3 COL6A6 CPLX4 CRYGB CXCL13 CYP26B1 DCX DDIAS DHRS7C DMC1 DPEP2 DPF3 DUOX2 DUSP4 ELOVL3 EME1 EMX2 ERICH4 EVX1 EXD1 FAM131C FANCD2OS FOXD4 GARIN1A GATA3 GBGT1 GCNT3 GNAT1 HEATR9 ICOS IHH IKZF1 IRX2 IRX3 KBTBD12 KIF12 KIF14 KRT40 LHX1 LYPD4 MAB21L1 MAP4K1 MEFV MISP MXD3 NANOS3 NCMAP NEMP1 NT5C1A NXNL2 OPRM1 OTX2 PAX3 PEX11G PFKFB1 PFN3 PKLR PLEKHG4 PNLIPRP2 POU4F2 PRSS27 PTCH2 RAB44 RAD51AP1 RIN3 RP1 RTP2 SAPCD1 SAPCD2 SCN10A SELE SH3RF2 SLC12A8 SLC22A13 SLC30A8 SLC5A12 SPATA9 SPMIP8 TAL1 TBX22 TEX44 TFAP2A TFAP2B TGM6 TICRR TMEM150B TNFRSF8 TNIP3 TRAF1 TREH TREML2 TRIM67 TSKS TSSK4 UPRT VSIG8 VSX2 XIRP2 YBX2 ZBBX ZBTB46

Column: NIHMS1734801-supplement-1734801_Supp_table.xlsx-5B-Embryonic_GABAergic_Neuron_1b
Caption: at WiCell confirmed normal karyotype of all donor lines. Donor meta-data are included in **Supplementary Table 1A**
Genes (126): AADAT ADAMTS18 ADAMTSL5 ADCY10 APOC4 AQP6 ARG2 ASB18 ASIC4 B3GNT5 B3GNT6 BPIFB6 CASP3 CATSPER4 CCDC187 CD80 CDH23 CHRNA3 CNGA2 CPT1B CRACR2A DCX DENND1C DLL3 DPYS DPYSL3 DUSP4 ELOVL2 ELOVL3 EMX2 EPGN EPHA8 ESPNL ESRP1 ESRRB FAM229A FBLIM1 FBP2 FBXO17 FOSL1 FOXD4 FSIP1 GATA2 GATA3 GGT1 GJB3 GNAT2 GPC2 GPR139 GREM1 GTSF1 GXYLT2 HAS3 HS3ST6 IFNLR1 IGSF5 IL27RA IL2RA INSRR IRX1 IRX2 IRX3 IRX4 KBTBD12 KCNH4 KNCN KRT81 LHX1 LHX5 LIPI MAB21L1 MAB21L2 MALL MATN3 MEX3A MICALL2 MRPL9 MSTN MXD3 NREP NTRK1 NUAK2 OTX2 PAPPA2 PAX3 PBX3 PCDHGA1 PCDHGA9 PFN3 POPDC1 POU4F2 PPP3R2 PTCH2 PTPRCAP RECQL4 SALL3 SERINC4 SERPINA11 SGCD SH2D7 SKA3 SLC30A2 SLC6A12 SLC6A19 SNRPN SPATA9 SPHK1 ST8SIA2 TAL1 TERT TES TFAP2A TFAP2B TMEM139 TRIM67 TRIOBP TRIP13 TRPC5OS TSKS TSSK4 TUBB2B TYMP WAS WDR72 YBX2 ZBTB37

Column: NIHMS1734801-supplement-1734801_Supp_table.xlsx-5B-Embryonic_GABAergic_Neuron_2
Caption: at WiCell confirmed normal karyotype of all donor lines. Donor meta-data are included in **Supplementary Table 1A**
Genes (131): AADAT ABLIM3 AP1M2 ARG2 B3GNT5 B3GNT8 BARHL1 BARHL2 BHLHE23 BPIFA2 BTNL9 C1QL4 CALCA CASP3 CD72 CDHR1 CDKN1A CHST5 CLEC12B CXADR CXCL13 CYP4B1 DCX DKK1 DOK6 DPYSL3 DPYSL5 DYDC1 EBF2 EMX2 EN2 EPHA8 EVX1 FAM131C FBLIM1 FBP2 FGR G6PC2 GATA3 GDF3 GFRAL GJB3 GPX5 GRIN3B HAL HAS3 HCK IFNLR1 IKZF1 IL5RA IRX1 IRX2 IRX3 IRX4 KERA KIF26B KLK15 KLK4 KLK7 KRT7 L3MBTL4 LCK LHB LHX1 LIPI LRR1 MAB21L1 MAB21L2 MESP1 MKRN3 MMP19 MROH2B NKD2 NPAS3 NREP NXNL2 PBX3 PDE6A PHEX PITX2 PLA2G2F POF1B POU4F1 POU4F2 PPP1R14B PPP1R1C PRDM6 PROKR1 PTGDR PTPRH RASEF RNF152 RP1L1 RUNX1T1 SACK1G SALL4 SBK1 SCN11A SERPINE3 SLA2 SLC22A13 SLC36A3 SLC38A8 SMTNL2 SOX14 SPATA32 SPMIP8 ST8SIA2 STK32B TAAR2 TACSTD2 TAL1 TAT TDRD1 TES TFAP2A TFAP2D TJP3 TMPRSS9 TNFRSF14 TRIM60 TRIM67 TTC24 TUBB2B VASH2 VSX2 VWCE WDR86 WT1 YBX1 ZMYND15

Column: NIHMS1734801-supplement-1734801_Supp_table.xlsx-5B-Epend
Caption: at WiCell confirmed normal karyotype of all donor lines. Donor meta-data are included in **Supplementary Table 1A**
Genes (144): ACOX2 AEBP1 AIPL1 AK7 AKAP14 ALPK3 ANKRD66 ARMC3 BATF3 BBOX1 BDH2 BMP6 C1QTNF3 CALML4 CAPG CCDC121 CCDC146 CCDC170 CCDC180 CCDC33 CCNO CD109 CD8A CDHR3 CFAP126 CFAP157 CFAP161 CFAP43 CFAP52 CFAP53 CFAP54 CFAP70 CFAP73 CFAP77 CIMAP1B CIMAP1C CIMAP3 CIMIP2B CLEC3A CLEC3B CPN1 CRIPTO CRYGN DBI DCDC2B DMRT3 DNAH11 DNAH6 DNAJB13 DNALI1 DPEP2 DPY19L2 DRC12 DRC7 DSC3 DSG2 DYNLRB2 DYNLT4 ENKUR ERICH2 FAM216B FAM47E FANCD2OS FBXL13 FBXO43 FLNC FOXJ1 GARIN4 GAS2L2 GBP2 GOT1L1 GTSF1L HDC HYDIN KCNN4 KDELR3 KERA KRT15 LBP LGALS3 LRRC18 LRRC23 LRRC34 LRRC36 MAPK15 MEIG1 MIA MNS1 MORN3 MRO MSX1 MYB MYOZ2 NME8 NME9 NUF2 ODAD2 PLET1 PPL PPP1R36 PRELP PRRG4 RARRES2 RD3 RGS22 RNASE1 RSPH1 SAXO4 SCNN1A SGCG SLC26A3 SLC6A19 SMIM5 SNTN SPACA9 SPAG17 SPAG8 SPATA17 SPEF2 STMND1 STOML3 STPG1 STYXL1 TAT TEKT3 TEKT4 TM4SF1 TMEM212 TMEM220 TSNAXIP1 TTC16 TTC21A TTC29 TTLL10 UBE2U UCMA UNC13D UNC5CL VPREB3 VWA3A WDR38 WDR93 ZBBX ZP3

Column: NIHMS1734801-supplement-1734801_Supp_table.xlsx-5B-Hypothalamic_Adcyap1_Tac1_VMH_Neuron
Caption: at WiCell confirmed normal karyotype of all donor lines. Donor meta-data are included in **Supplementary Table 1A**
Genes (135): AADAT ACER1 ACKR5 ACOT12 ADCY10 ADCYAP1 ADGRF3 ADH7 AGBL2 ALS2CL ANKRD2 ARHGEF33 ASB5 ATOH7 ATP6V1C2 BDNF BPIFB3 BTBD16 C1QL2 CAPS2 CCDC116 CCDC180 CCDC38 CCL11 CDHR2 CFAP45 CHAF1B CHRM5 CIMIP2A CLDN19 CLEC4F CORO6 CPA3 CREB3L1 DCSTAMP DDX11 DMP1 DNAJB7 DNASE1 DPEP2 DSG3 DTHD1 DYDC1 ELF4 EPS8L3 FADS6 FCRL5 FEZF1 FGR FLT3 FSBP GCM1 GDF5 GDPD4 GIMAP7 GJB3 GLB1L3 GLI1 GLRA3 GPR149 GPR171 GPSM3 GPX5 GSC GSDMA HMX2 HNF4G HSD17B2 IL13RA2 ITGB7 KCNH6 KCNJ14 KCNK7 KLHL14 KLHL33 KNCN LRRN4 LZTS1 MAB21L2 MALL MC3R MEOX1 MLPH MYH7 MYOZ2 NAIF1 NKX2-1 NOX4 NR0B1 NR5A1 NR5A2 NUP210L NXNL2 OAS3 ODAD2 OPRD1 OPTC OSCAR P2RX5 PCED1B PRDM13 PRLHR PRR29 RAB38 RETN RGS9BP RSPO4 SACK1B SEC14L3 SGCD SIT1 SLC17A2 SLC39A2 SOX14 SPATA32 SPINT1 STAC3 STEAP3 STPG2 TAC1 TAS1R1 TCF23 TFAP2D THNSL2 TINAG TMEM132D TOPAZ1 TPO TPTE TRPC5OS TTC16 TTC23L VAX1 VAX2 WNT1

Column: NIHMS1734801-supplement-1734801_Supp_table.xlsx-5B-Hypothalamic_Adcyap1_VMH_Neuron
Caption: at WiCell confirmed normal karyotype of all donor lines. Donor meta-data are included in **Supplementary Table 1A**
Genes (132): AARD ACOT12 ACTC1 ADAP2 ADCYAP1 AGER AGTRAP AMELX APOL6 AQP6 ARHGAP22 ARSI ASPRV1 BCL7C BMAL2 BNC1 BPIFB1 BRCA2 BST1 CABP4 CAPN3 CASS4 CCDC33 CCDC38 CCDC73 CCL4 CCR3 CD5 CDHR2 CDT1 CFI CHRM5 CLCA1 CMTM7 COL9A1 CPA6 CTNNA3 DLL1 DNMT3L DOC2B EOMES ESYT3 ETNPPL FANCD2OS FEZF1 FGF23 FHIP1A FPR2 FZD10 GALNT12 GALR1 GARIN1A GLI1 GPNMB GPR139 GPR150 GPR171 GPX6 GRAP2 GRIN3B GSC HCRTR1 HSD17B2 HSF4 IL10RA ILDR1 KERA KIF27 KRT18 LAX1 LRRN4 MAGIX MAP3K14 MEOX2 METTL24 MGST2 MMP19 MMS22L MNMIP1 MOB1A MUC2 MYH4 MYH7 MYO7B NOD2 NR0B1 NR5A1 ODF4 OPN5 PARD6B PCDHB13 PCDHGA9 PKMYT1 PLCB2 POMC QRFPR RAB38 RASAL3 RETN RHO RINL RNASE6 ROR2 SAMD3 SAMD7 SCN10A SH2D2A SLC18A1 SLC37A2 SLC43A1 SNTG2 SOX14 SPATA32 SPATA9 SPMIP9 SPTLC3 SPTSSB STEAP3 SUSD3 SYCE1 SYTL4 TBX3 TEAD4 TERT TGFBR3 TGM6 TKTL1 TLL2 TLR4 UPB1 VAX1 ZDHHC22

Column: NIHMS1734801-supplement-1734801_Supp_table.xlsx-5B-Hypothalamic_Avp_high_Gal_Oxt_low_Neuron
Caption: at WiCell confirmed normal karyotype of all donor lines. Donor meta-data are included in **Supplementary Table 1A**
Genes (138): ABCB4 ADAMTSL3 ADAT3 ADH7 AGMAT ANGPT1 ANKRD2 ANKRD66 ANO7 ANTXR2 APLF ASCL2 AVP B3GNT7 BMAL2 BTC BTK C1QL2 C1QL4 C2 CABP4 CALR3 CAPG CAPRIN2 CASP8 CCDC38 CCDC78 CCR10 CD37 CD84 CDC6 CDH9 CDHR1 CELA1 CHDH CLCA1 CLEC18A CLRN2 COL7A1 CREB3L1 CREB3L2 CYB5R2 DACT1 DHX37 DNAH8 DOK3 DQX1 ECHDC3 ECM1 EME1 ENPP3 EPS8L1 EQTN F12 FABP6 FCMR FGF7 FKBP11 FPR1 FRMPD1 FSBP FUT4 GGT5 GNAT1 GRHL3 GSDMA GUCA1A HEYL HOGA1 HOXB1 HSF5 IBA57 IKZF1 INSM2 ITPRIPL1 JAML KCND1 KCNJ5 KCNRG KLC3 KRT1 LRRC56 LY75 LY86 LY96 MAML3 MAPKAPK3 MBNL3 MEI4 MOB1A MROH7 MS4A7 MSS51 MYBPH NEIL1 NLRC4 NOG NPHS1 NRL NUDT6 PARP4 PCSK1 PDE1C PDYN PLA2R1 PLP2 PLPP4 POU3F2 PTBP3 PTGER4 PYCR1 ROR2 RRH RUFY4 SASH3 SHC3 SIM1 SLA2 SLC12A1 SMIM3 SPAG4 STARD6 STEAP3 SUSD1 TBC1D2 TIMD4 TLCD2 TLE6 TLR4 TM4SF5 TMEM236 TMEM39B TRPA1 TSNAXIP1 VDR WFIKKN1 ZFAT ZFP42

Column: NIHMS1734801-supplement-1734801_Supp_table.xlsx-5B-Hypothalamic_Avp_high_Oxt_low_Neuron
Caption: at WiCell confirmed normal karyotype of all donor lines. Donor meta-data are included in **Supplementary Table 1A**
Genes (130): ACOXL ADA AFAP1L2 ANGPT1 ANKEF1 ANO7 ANTXR2 APOA2 AREG ARHGEF5 ATP4A ATP6V1E2 AVP AVPR1A BARHL1 BARHL2 BMAL2 BOC C1QL4 CABYR CAPRIN2 CDC42BPG CDHR1 CDT1 CFAP70 CHRNB1 CLDN19 CLEC18A COL9A1 COPZ2 CPA4 CPB2 CX3CR1 DAPP1 DNAJC22 E2F2 EFHB EFHC1 EMILIN1 ENPP1 ERP27 FAM8A1 FAS FBXL13 FEZF1 FGF7 FKBP11 FOXR2 FSD2 FSTL3 GIMAP8 GLP1R GPR119 GRHL3 GRK4 HOGA1 HSPA1L IGSF10 INSM2 ITGB3BP KCTD11 KLF8 LAMB3 LAX1 LRRC18 LRRC2 LRRC75A LTB LY75 LY96 MAP3K19 MAPKAPK3 MCF2 MCUB MREG MTBP MXD3 MYBL2 MYBPH MYC NBEAL2 NCKAP5L NMS NOG NR0B1 NRL NXF3 OPRD1 OTOG PARP4 PCSK1 PDIA5 PDYN PER2 PLPP4 PPCS PPM1J PROCR PROK2 PRSS53 PTBP3 PTGER4 RINL ROM1 RRAS RUFY4 SEC14L4 SERPINE3 SH2D2A SLC16A10 SLC16A14 SPAG4 SPTSSB ST8SIA6 STAC2 STEAP1 STOM STPG1 SUGCT SUSD1 TCF7L1 TMEM266 TPK1 TRIM25 TTC22 TYRP1 USP27X YPEL4 ZBTB46 ZBTB48

Column: NIHMS1734801-supplement-1734801_Supp_table.xlsx-5B-Hypothalamic_Avp_medium_Neuron
Caption: at WiCell confirmed normal karyotype of all donor lines. Donor meta-data are included in **Supplementary Table 1A**
Genes (124): ACBD7 ADH7 AREG AVP B3GALT4 BEST2 BST1 C1QL2 CACNA1F CACNG7 CAPRIN2 CCDC81 CCSER1 CDH19 CDHR1 CENPL CLEC3A CNGA3 COL6A5 CORIN CSRP3 CTNNA3 CYTIP DAPL1 DMP1 DNAH8 DTX2 EAF2 EFHC2 ESR1 FAM131C FBXW10 FIGN FOXP4 FPR2 GGT1 GK5 GPR101 HAUS6 HOGA1 ICAM2 IL18BP IL23A IQUB ITGB8 ITPKB KCNJ5 KCNRG KCNU1 KLHL14 KLHL30 LAT2 LIPH LRRC2 LRRC39 MAP3K14 MAP3K15 MCUB MEIOC MMEL1 MMP19 MOB1A MORC4 NANOS2 NEK3 NFKBIL1 NHERF4 NMS NNMT NOG OPTC OTOG OTP P2RX2 PCDHA7 PCDHGB7 PCSK1 PDE1C PDIA5 PDYN PKD2L2 PLET1 PLPP4 POLM PPOX PTGER4 PYM1 REEP6 RGS9BP RINL RMP64 RUFY4 SACK1G SASH3 SCEL SDCBP2 SHB SLC12A7 SLC44A3 SLX4IP SMAD6 SNX31 SPDEF SPDYA SSC5D SSH1 STK32A STOX1 STX1B TACC3 TAL2 TCEA3 TEP1 TEX38 TMEM116 TNFRSF9 TPCN2 TRIB3 TRIM15 TRIM25 TULP2 UPP2 WFIKKN2 XKR8

Column: NIHMS1734801-supplement-1734801_Supp_table.xlsx-5B-Hypothalamic_Calcr_high_VMAT_and_Lhx1_Sch_Neuron
Caption: at WiCell confirmed normal karyotype of all donor lines. Donor meta-data are included in **Supplementary Table 1A**
Genes (136): ABCA6 ACSS3 ADAM30 ADAMTS19 ADH7 AMELX ARHGAP36 ASB4 ASGR1 ATF7 B4GALNT2 BRS3 BTLA CALCR CCDC170 CCDC78 CD79A CFAP70 CNGA4 COL6A5 CORIN CPA6 CPZ CYB5R2 DAPL1 DEUP1 DHTKD1 DIAPH3 DLX6 DVL3 EFHC2 EMID1 EOMES ERICH6 EVPL FABP12 FAM221A FAM229A FANCB FBXL13 FOXB1 FREM3 FSBP GARIN2 GLB1L3 GPHA2 GPR119 GPR50 GPX5 HPS1 HTR6 HYKK IFNLR1 IKBKE IL1R2 IL27RA IL2RA IL31RA ILDR1 INSL5 IQUB KCNA5 KIRREL2 KRT26 LAT LGALS12 LHX1 LIPH LPAR3 LRRC36 MALL MANSC4 MAPK15 MCUB MMP19 MTNR1A NEIL2 NKPD1 NME8 NOS2 NPBWR1 NXNL2 OLFML2A OLIG3 PDGFD PGPEP1L PKN3 PM20D1 PNMA5 PPEF2 PRR29 PTGDR2 PTPRH PTX4 RASEF RFX2 RIMS3 RIMS4 RIN3 RORC RP1L1 RSPH14 RTP2 SAMD7 SAPCD1 SGCG SIX6 SLC12A1 SLC36A3 SPEF2 SPHK1 SSTR5 STC2 STRC SYNE4 TACR2 TEKT2 TG TICAM1 TMEM89 TMPRSS6 TREML2 TRIM21 TROAP TRPC5OS TRPM1 TSHR TSSK6 TTLL8 VCPKMT VSIG8 VWA7 WDR89 WFIKKN2 WNT1 ZAR1
